Source: Rummagene, which extracts columns of genes from supplementary tables. Genes are given as human symbols even where the study used another organism, and not in the table's order.

Genes (41): WWTR1, PPP4R4, LHFPL6, SLC16A7, LIPF, COL14A1, SDC2, SLC7A11, GFM1, MCF2L2, GRM1, SPRY2, ADGRE3, AASS, DKK2, SOX4, CCDC102B, PITX2, PLA2G7, GDF15, SCIN, PRKD1, PNPLA3, PTPN20, CD1C, F9, SORBS2, SERPINA1, CYP1B1, NCBP1, TMEM158, APOF, FLT1, CELSR1, HLA-DQB1, SAG, PTGDR, NPAS2, PRSS2, CCL2, ADAM2
Column: mmc1.pdf-1-Unnamed_1

Genes (45): CEACAM8, ACVR1B, NAV3, SLC13A1, ZNF141, CSF1, FPR1, SIGLEC15, LAMA2, MSTN, SULT1C2, TEF, HSD3B1, ZFP36L1, NR2F1, MMP12, MMP1, MASP2, LDLR, CR2, ADRB3, HGF, SPINK1, CYP39A1, EEA1, CDK5R1, CDC5L, CHRNA4, FLG, CD300A, CD44, TWF1, RNF24, TBX1, PSPH, AFAP1, CD1B, CALD1, FCN1, CLEC11A, ANKRD7, VNN1, SLCO4C1, CLEC5A, SDC2
Column: mmc1.pdf-2-SKA1

Genes (42): PIGC, TGM4, IL10, CXCL8, TRO, UBE2I, SLC25A21, RAB3GAP2, ZFAND5, EEF1D, PPP2R1B, PKD2L2, MT1M, MAGEB4, PADI4, SERPINB4, MAPRE2, ADD2, FGF14, SULF1, SPIDR, SEMA6B, EPHB2, PATJ, ADAM22, CA12, FCER1A, TTLL4, ANGPT1, ZNRF4, RBM48, RREB1, EPOR, GH2, C1orf50, ZSCAN18, UROD, KLRC3, CYP7A1, EXT1, PELI2, PHF14
Column: mmc1.pdf-3-CAPN10

Genes (37): DNAH3, ZNF771, SQSTM1, SNAP25, OR12D3, CEP135, MDM2, GART, PTPN22, LAMA4, SRPX, PLOD2, PPFIBP1, VLDLR, PTGS2, GABBR2, OR1E1, PRKAA2, PLCB1, BAIAP2, RRP1, FUT9, BMERB1, INHBA, URB1, SLC8A1, TEK, TRPM1, SLCO1B1, PHLDA1, CAND2, CCL24, BMP7, HTN1, CEP290, TGFB2, DALRD3
Column: mmc1.pdf-4-Unnamed_0

Genes (39): TTC9, GDNF, MAFF, OR2J2, CHKA, MYH6, AZIN1, PHLDA1, CNTN5, PPARD, PYGO1, RNF6, LIPG, TRPC1, RASIP1, RGS1, THNSL1, YBX3, KCNJ4, ADK, USP34, FHL5, SERPINB2, RARB, FRRS1L, RPL35A, HSD17B2, OBSL1, SMARCB1, TM2D1, VPREB1, CDH22, SGCD, TMEM255A, DCT, SBSPON, AGBL3, ASB4, LAMA2
Column: mmc1.pdf-5-LOC100507472_PCSK6

Genes (42): KLRC4, G6PC1, FUS, SCN1A, GPC5, ARHGEF26, TEX13A, DES, SYCE1L, FLT1, NEK3, SOX21, TRMT1, CAPN9, SRSF6, SOX18, CALD1, C9, ASB4, SLC29A2, HS3ST3A1, GRIN2D, ZNF471, TAF7L, CREBZF, PID1, UCHL1, RAB27B, NLGN1, DNASE2B, ANKRD1, GREB1, IGSF6, SPTLC3, GRIK1, SLIT1, SERPINA6, ATF7IP, GSC2, TNFRSF4, POF1B, ROBO1
Column: mmc1.pdf-6-HP

Genes (44): CD1E, COL3A1, ZNF780B, CACNA1C, ESR2, MFAP3L, GABRA2, EDNRA, SEMA6A, CA10, CA1, PCYT1B, DHRS7, PCM1, SSX1, AKAP9, RND2, VGLL1, COLEC11, PRAMEF12, PCDH7, SPP1, CELSR1, ITGAX, VHL, YPEL1, STARD13, CFTR, CA3, CD207, ODAM, CREM, PPP3CC, ANK1, ZSWIM8, AURKA, MAP2K5, SLC30A6, FANCF, HPS1, RAG2, AOX1, PPP4R3A, SPAM1
Column: mmc1.pdf-7-DICER1

Genes (31): FCF1, DUS4L, CCL21, COX5B, DCAKD, SPTLC2, CCN6, AJAP1, GYS2, NEUROD4, GPM6B, NLE1, SIRT5, PF4V1, HBB, PDLIM4, FRMD4B, RFXAP, DUSP1, KLHL5, CSF1, PTX3, SPPL2B, VEGFC, COL4A3, MAPK1IP1L, ATP4B, NF2, NDUFA5, ST18, DENND2A
Column: mmc1.pdf-8-KAZN

Genes (41): ZMYM5, GPR6, CCL17, TCF3, CTSW, FAT4, OR7A10, STON1, BAIAP2, TUBB1, BARX1, MED27, COBLL1, PDPN, XYLB, PAX2, SEMG2, COL5A3, RALGPS1, GASK1B, TZMP1, SLC4A5, CCL16, EPHA7, CYP24A1, NR2E3, MT1X, PTPRD, FAM169A, BNIP1, MVK, SAXO6, ST8SIA3, PDE3B, CHST3, ADCYAP1R1, CLCN4, KRTAP4-7, SLC7A2, P2RX3, SPAM1
Column: mmc1.pdf-9-VASH2

Genes (40): CRH, SOCS1, NALF1, IGFBP7, ZNF205, COMP, IBTK, PRR16, DKKL1, PNMA3, ESR1, SP2, HNMT, DRD3, SAP30, DOHH, GREB1L, RGS2, ATPAF2, CALCR, PHOX2B, CRYBG2, CFP, SMG7, NRP1, CA2, ADGRG2, GRIK2, CACNB2, MGAM, ADARB2, ATXN3, ZNF224, COL7A1, GFRA2, MCF2, PHLDA1, B9D1, SSTR2, GATM
Column: mmc1.pdf-10-PART1

Genes (40): NAB2, LPAR6, CDKN2B, MTRF1L, ADK, MAP1A, OBSL1, LRRC31, ABCB11, CYP4A11, MMP7, DLEC1, IL1B, EHD1, GABRB3, MST1, IRS4, ART4, MRPL20, SIM1, CALML5, BCL2L10, HBEGF, RGS1, DHODH, SLC16A10, PCDH9, NFAT5, MPO, NFIB, CACNA1C, SLC66A3, WDR1, BMP5, SERGEF, MAP2K5, GPR37, CDC42BPA, PRTN3, WIF1
Column: mmc1.pdf-11-CHD5

Genes (41): WDR59, WNT2B, CSF1, MYC, NUDT2, NGB, POU2F3, KCNK13, PRMT2, HAS2, ALDH5A1, PTPN13, MTMR11, GUK1, TCF15, ITSN1, COL18A1, ATP8B4, KCNH6, IL6R, GABRA5, MAB21L2, DDX17, RARS2, HSD3B2, CLEC11A, SLC34A1, PRKCA, PCNX4, TM4SF1, UBR2, RAMP1, FANCA, ARHGEF12, HOMER3, FUT3, COA7, SEMG1, ZNF682, CLDN16, NPAS2
Column: mmc1.pdf-12-SLC7A11

Genes (33): MST1R, MFSD12, GABRA5, GFI1B, EDRF1, NEUROG1, AGPAT4, ADRA1A, CCL7, IFNAR2, ZNF257, CENPN, GCM1, PSMB1, BMPR1B, NADK, ADAM23, OR1G1, CRCT1, FOXO4, SERPINB7, BMP8A, BASP1, DDX25, PDLIM4, ABCB4, SPTBN2, TET1, MS4A2, PLPP2, SULF1, CNOT9, VCAN
Column: mmc1.pdf-13-DIP2A

Genes (28): DCSTAMP, GNAL, SRCAP, TRPC4, PRMT2, HSD11B1, PLD1, ZNF224, ARSJ, EIF1, CHD9, KLF13, FAM149B1, CALD1, TNXB, GLP2R, ARHGAP28, NOX1, CDH6, FRMD8, ALDH5A1, CA6, ELOVL2, LRP8, SCGB1D1, OVOL2, TFPI, MLLT10
Column: mmc1.pdf-14-CRTAM

Genes (34): ATG3, MAT1A, DOC2A, MAPT, TRA2B, BTBD7, RET, GNAL, GPRC5C, EIF3F, ABI3BP, GRM8, AIPL1, HOXA5, LOX, ZNF214, MYOZ2, ESPN, CEP41, CLCN4, STYK1, KRTAP9-9, ATP6V0E1, PYGM, ADGB, PYY, PCDHA5, PIDD1, MEGF8, KIR2DL5A, CLDN1, LMOD1, KLK3, COL5A3
Column: mmc1.pdf-15-PCSK1

Genes (44): UBE2D1, ALOX15B, H1-2, FABP3, SLC25A17, PTPRE, TRIP11, GP2, ESM1, SULF1, FGF22, MC2R, SEC14L2, RAD51B, C5AR2, SMOX, PAX8, ELAVL2, LPAR4, GAP43, ZFP2, RNASE3, ITGBL1, KRT14, CYP3A43, ASPH, IL1R2, TCL1B, TAPT1, HTR2C, COL8A1, PGF, EFNA2, TMEM238L, KDR, SLC9A7, RAPGEF2, UGCG, ABCB6, KRT6A, PMAIP1, YBX1, ADAM22, ABCB9
Column: mmc1.pdf-16-MGAT5

Genes (39): CEBPE, HRH1, CA5B, MYOZ1, CD209, CD36, C17orf75, PNPLA4, RUFY3, MYOM2, ATP6V1B1, DHX34, SOX17, GIMAP5, EGR3, SCN2B, OPCML, PTGIS, AASS, TWIST1, LRP5, KCNIP1, SLC24A2, SAFB, ITGAE, CTNNAL1, NCAM2, NOL3, TRIM33, GFRA2, GMEB1, GK, KIZ, LRRC37A3, DENND2A, GABRA6, NGF, DCAF4, C3orf52
Column: mmc1.pdf-17-EDA

Genes (38): CBL, DGKG, TAL1, ERCC4, SGCD, CDKN1A, MBP, TNFRSF11B, TMX4, CCR3, CDH19, KRT4, LCMT2, RBBP9, PRLR, EXOSC2, PRRG2, HGD, BCAM, STAB1, KIT, QPCTL, GADD45GIP1, SMARCA2, POU2F2, NCOA2, UNC93A, PDLIM5, KCNB2, PCDHA10, TBX2, PAK5, PTPN12, OR12D2, GSDME, DLX5, CBFA2T2, TNS1
Column: mmc1.pdf-18-HBA2_HBA1

Genes (42): GUCA1A, IDS, LECT2, ITGA2B, RARG, SLC6A2, PAX2, AQP4, GMDS, OCLN, SPTBN1, THAP9, ZNF343, AZGP1, PLCE1, GDF10, PLK4, RPE65, CLN8, CD101, CYTL1, ARHGAP11A, AAK1, TGM2, SRY, ID2, IFT22, PKNOX2, PAX3, PHACTR1, FKBP10, IL24, GAD1, KRT81, CACNA2D1, FABP3, DNPH1, DGKH, FZD7, LIPE, SH2B1, TANC2
Column: mmc1.pdf-19-Unnamed_0

Genes (32): MYRF, PDE4B, MTHFD2L, SEC24D, ZNF839, KLRF1, WNK1, COL3A1, RFX2, ITGBL1, ATP13A3, MAFK, NR4A1, ZNF345, GTPBP1, HOXA4, FAM120A, KANK2, MT1F, HEY2, NRP1, PLEKHM1, PHF3, MT1X, GNAS, PLS1, PML, CHRNE, CDC14B, SOSTDC1, CHD7, KCTD15
Column: mmc1.pdf-20-IL1R2

Genes (45): ADGRA3, EMSY, PRKCA, BCR, CYP2C8, TACSTD2, PCDHGB6, ACOX1, RAPGEF2, HOXD11, AXIN1, FANCE, KBTBD11, AGTR2, ANKRD12, PAPSS2, HSDL2, RGS1, CYP2C18, TNS1, HKDC1, PRX, ITGB1BP1, DCAF1, GALK1, SLC18A1, ADAM22, LRP3, DENND5B, MRPL41, RAB2A, BEST2, FMO3, C3orf18, ZNF484, TMEM97, NFIB, HTR7, ADAM28, HOXB1, FABP7, EGR2, COL4A2, PIK3R4, SOX11
Column: mmc1.pdf-21-SPANXB1

Genes (44): MC3R, GK, KIF17, PREX2, PAWR, GALR3, ANTXR1, BDH1, DLX6, UGCG, GJA1, ADPRH, PRDM5, C6orf62, RAPGEF4, PCDHGA3, RIMBP2, N4BP1, WWTR1, KIR3DL1, EHD1, CNOT3, PRDM2, PSG11, BTRC, MBNL1, ARK2N, SLC22A7, MCHR1, ACACB, SLC18A2, CUX2, SLC22A17, SPTB, ICOSLG, KCNJ13, TRPM6, DSG1, AP3D1, NAB2, RPS9, ADIPOQ, SRD5A3, TRIB1
Column: mmc1.pdf-22-Unnamed_0

Genes (42): STMN2, PLK4, KCND3, HNF1A, SMAD6, SLC2A3, MFNG, SEZ6L, BCLAF1, PAPSS2, KCNQ2, LIN7A, IL11, ANK1, BCAT1, PAX4, ZFPM2, SH3BGR, HBB, MEF2A, PDE4D, OLIG2, AVPR1A, RBPMS, COL14A1, POMT2, PI3, COL4A2, FBXO11, CAMK2B, RAI2, DDX3X, LRP1B, NRG1, ESF1, CHRNB3, MYO7A, SSPN, TGM2, DEPTOR, MCF2L, AKIRIN2
Column: mmc1.pdf-23-INHBE

Genes (45): MTMR7, ATP2B3, PRB1, GLP1R, CALCA, DIMT1, CRISP3, ERC2, TNFRSF11A, MYRF, PLAAT2, FZD5, EXOSC2, RASAL1, ACSM5, SDC2, MTHFR, CACNA1D, TFAM, HIP1R, ERG, IL18BP, PTK7, DBP, TFAP2A, MMP2, TPH1, EVI5, HS3ST1, CNTNAP2, HOXC10, ZNF551, ADH1B, PLAT, STAM2, TFPI, CNGB1, MBP, SEMA3F, AKAP13, MMP8, ILF3, B4GALNT1, PDE4D, SLC26A4
Column: mmc1.pdf-24-PRDM2

Genes (47): ASMT, ATF5, SOX5, GRIN2B, GRM1, IGF1R, TLX1, STK24, IGFBP1, IL9R, RIBC2, SYNJ2, MOG, POU2F3, AP4S1, KLHL24, XYLT1, CST6, FOXD2, NES, AREG, LIG3, ZNF3, BEST1, AHSG, ZCCHC14, MEP1A, LRTM1, EDNRB, KALRN, UPK1A, PHF8, EML1, KCNJ10, SPAM1, RPAIN, NXPH4, NEBL, OLFM4, SYN3, JAG1, PIR, IQGAP1, BBS9, GPR22, SLC4A5, HBEGF
Column: mmc1.pdf-25-ARC

Genes (47): STK38, TSPAN32, MT1E, NNAT, BRIX1, PLXNC1, PTMA, SEC14L1, LTBP1, SUPT20H, PDE3B, LIMS2, SHB, SLC7A1, HNF1B, SHISAL1, ACTA1, DOCK10, TCF3, ADORA2B, ZC3H7B, ADAM28, MKRN3, HILPDA, COL14A1, NPAS2, KCNN4, GPC4, KIAA0930, ACKR2, BMP7, ARHGEF12, TLX3, TNFRSF10D, APBA1, PARD3, BIRC7, ZNF512B, MPPED2, ENPEP, MOXD1, CYP19A1, AGGF1, KMO, CHM, SLC16A6, PCDH8
Column: mmc1.pdf-26-VCAN

Genes (37): ACOX2, MPL, ETV4, SCN11A, NF2, RALGDS, GCLC, CNGB3, SLC7A8, P2RX2, ITGA8, PTMS, H2AC15, SMAD6, FOXG1, ZNF467, EPCAM, HHLA2, CAMK2N1, CDS1, CD36, SERPINA2, MAP2K7, GABRG3, RWDD2B, GUCA2A, CAMK2A, NEFM, NOL10, RGS12, ZC3H13, TP53AIP1, RAP2A, GPX5, HTR3B, ACTA2, ACOT11
Column: mmc1.pdf-27-MRPL35

Genes (42): CD22, MTMR3, EGR1, TRMT44, CEACAM1, ATP8A2, INSIG1, NFYA, GHR, SLC6A1, ACOX1, RBFOX1, GCNT4, CDK5RAP2, PPP2R2D, GAS7, MINDY2, ADCY8, CAMK2A, FGF17, NR2F2, BGN, PCP4, RBM26, CNPY4, ID4, CPN2, KRT10, LAMA4, SRPK2, ADGRB2, ADAM10, PPP1R3A, ETV5, FUT7, CHML, EPB42, GRIA1, KIF26B, PCDHB12, PASK, TRPC3
Column: mmc1.pdf-28-FUT7

Genes (42): EMP1, TNNT1, OR2F1, ABCA12, PAQR5, PDYN, TRIM3, WWC1, LIMCH1, ADRA1B, DPH5, WASL, NRF1, RBPMS, AKT2, LOXL2, MMP24, PNMA2, GAD2, MYB, GSR, CREBZF, METTL9, LRRC1, NLE1, NAP1L1, SMR3A, SCNN1A, RPUSD2, PPM1A, CD163, TAOK1, DICER1, CCDC40, MED13L, SULT4A1, TSFM, RHAG, DNAJC6, COL5A2, AP4S1, SPARCL1
Column: mmc1.pdf-29-ZNF287

Genes (39): FRZB, SLC25A36, RALGPS2, UGT2B15, HOOK1, JAKMIP2, ITGB1, HES2, URB1, BRD8, MMP16, IQCC, PCNX1, FARS2, CRYGC, NLGN4X, IBA57, SLC48A1, SLCO2A1, DNMT3A, RPL37A, DYRK2, ATF3, ACP3, CBX5, ALOX12, ADAM10, MYL2, TCHH, AMFR, KIR3DS1, PGR, PDLIM7, ARSD, PLK2, DKK3, IL1B, TNFRSF13B, KDM8
Column: mmc1.pdf-30-ILKAP

Genes (34): ANKRD26, EVI2A, SPRYD7, DYRK1A, GYPB, KREMEN2, TMEM115, PRRC2C, TRMO, IKZF4, CYP2C9, PLIN2, FKBP15, SLC25A6, PVALB, FAIM2, MMRN1, UCP3, PCDHB6, PAPPA2, SC5D, ADAM7, LAMC1, PARP11, CCDC88A, FAAH, KCNJ15, LAMB4, ZC3H7B, KCNJ5, ANO2, HMHB1, GPR183, CKMT2
Column: mmc1.pdf-31-TLL2

Genes (42): SERHL2, VPS45, NCLN, RIMS2, SLC66A3, SYT2, EMP1, N4BP2L1, SAMD14, AHI1, CLCN4, DDX31, HBB, LY6G6C, SLC6A2, FGR, AOX1, MASP1, CDH6, JPH3, MORC1, H2AC4, INTS15, ZNF24, MIS18BP1, SPOCK1, TBXAS1, DCAF1, TCL1A, BRCC3, ATP1A2, RHBDD3, MAP7, ATXN7L3B, EEF1E1, BUB1, SENP3, NGLY1, TYMS, RETREG1, CHST7, FUCA1
Column: mmc1.pdf-32-HIST1H2BC_HI_ST1H2BI_HIST1_H2BE_HIST1H2_BF_HIST1H2BG

Genes (43): SCARB1, MAFF, SH3GL3, ASGR2, COL19A1, PADI4, ATP6V0A2, LDB1, CDC42BPA, ARL14, DDIT3, DSC1, NID2, APC, MET, PLPP3, ASCL1, CYP27B1, TRIO, LHCGR, WSB1, PAICS, CALML3, TAF7, OSR2, TFAP2B, HOXA3, BRF1, KHDRBS3, CHEK1, TARP, ALMS1, DUX1, RAD52, DHX34, BCL7A, FAM107A, POFUT1, TBX3, SRPX2, TAAR5, FADS3, MAGT1
Column: mmc1.pdf-33-HRASLS2

Genes (35): PPBP, MTMR7, CLIC5, DES, CACNA1D, PCBP4, CASR, DBP, GFOD1, TNNC2, ZNF117, G0S2, OGDHL, KRT10, EDDM3A, CCN1, RAB7A, FDXR, IL1RN, RPL27A, STATH, ATP9B, KCNG2, SLC7A5, SLC2A11, SLIT3, ELANE, NT5DC2, CCL27, GYPB, NR4A3, DDX17, RHEB, ITGB1, NRN1
Column: mmc1.pdf-34-CNGB1

Genes (38): TBC1D30, ZNF717, CRHBP, OVOL1, DMAC2L, SCG5, CDH9, SERPINE1, ADGRL2, MYO6, SEC31B, CALML3, SPATA1, ALDOB, PLCL2, VIL1, ABHD6, TIMM50, SNCG, GID4, EPO, KRAS, PHF3, DCT, TRIM9, HTR3A, SEC23IP, MTOR, SLCO1C1, IGF2BP3, PIM1, LILRA2, FAS, LRRC14, SRD5A2, MAP3K20, VCAN, PYCR1
Column: mmc1.pdf-35-HAPLN2

Genes (40): ABHD2, VCAN, COL15A1, URB1, LTK, DHRS9, TMEM97, COL4A6, MBD4, GRIK3, H2AC16, GGTLC2, TP63, RAD52, NR4A1, TEP1, AGRN, SLC22A8, GHRHR, NRG1, PLPP3, HYAL1, RAPGEFL1, BUB1, CYP2A6, PNLIPRP2, ARPC4, PCDHB3, MICB, H4C7, IGF2BP3, WFDC1, OLIG2, ICOSLG, HCRTR1, GCLC, FSHB, SLURP1, CUBN, HBQ1
Column: mmc1.pdf-36-ECM2

Genes (39): ATP6V0A2, SCEL, TM4SF1, POU4F1, SPTLC2, SLC1A2, MBTD1, SULT1C2, PC, COL4A3, CD70, FOXP3, OLFM1, OVOL3, MLLT10, TUSC2, HS3ST1, TOB1, H4C9, SGCG, H2BC13, ADAM12, ENTPD1, NPM1, NKX2-1, OTUD4, SEC63, RNFT2, DUSP9, IKZF3, SMC3, OR6A2, TASOR2, MAOA, UQCRB, CALM1, RBFOX2, N4BP1, ADAM10
Column: mmc1.pdf-37-RAB7A

Genes (42): GULP1, PTBP3, GPR153, TUBGCP2, PADI4, FOSB, ZCCHC4, GADD45A, CAMSAP1, ICAM4, ZNF219, REL, CNIH3, DHCR7, NPM1, KCNN3, FBN2, ITGA2B, TNFRSF12A, NHLH2, CYP2E1, BAG5, SCN2A, STC1, KRT12, ZDHHC17, CPA1, GDF3, ZC3H15, EDNRA, ASAP1, SPDEF, CDC27, PSG9, CTNS, MT2A, TRIM23, PCDHGC3, RPL31, KCNQ2, LILRA1, PPCDC
Column: mmc1.pdf-38-CPEB1

Genes (40): MIOS, CDC6, ID2, CACNG5, SMARCA4, GPR20, N4BP2L2, SMARCA1, SUV39H2, FKBP5, CDH2, CGREF1, P2RY1, ANKRD36, MACROD1, HBEGF, MCL1, POU3F3, KLHL24, CEBPD, NRXN3, C16orf95, GYPB, ARHGAP28, SYNE1, ALDH6A1, DPT, MED6, TIMP3, GAL3ST4, MAGEA12, WTAP, OGA, TNS1, MYCN, MYBPC2, TRIM10, ACE2, LRRC8B, CNOT4
Column: mmc1.pdf-39-ICA1

Genes (41): KLF15, CLCN4, SHC3, FAIM, UTP18, FAM153A, LRRC37A2, ZBTB32, CEP57, KITLG, ADCY10, FRMD4A, TREM2, MT1H, PSG1, KDELR3, MMP11, AKR1B10, CDHR5, ABHD2, COPS2, BEX3, NOX4, IDH3G, LDB3, CACNA1G, NUP50, GJC1, TLR8, SLC11A1, BBS9, GNAS, EPHB6, ADGRB3, CAPN6, LAD1, PROX1, EFS, FGF9, MT1HL1, KIAA0930
Column: mmc1.pdf-40-HOXB5

Genes (48): IL13, GPR3, ACHE, PTEN, SLC7A1, WDR4, H1-1, KALRN, ING4, ATF6, MEP1B, CD36, TNFSF14, HDGFL3, CHST3, GDAP1, NSA2, PTDSS2, U2AF2, ZNF611, ETS2, NTRK3, UNC93A, OR2J2, SLC10A3, FGFR1, CSNK1A1, CAMSAP1, KCNC1, ENAH, JAG2, DNAJC3, ZNF225, INHBC, GYPE, CRIPT, CYP2R1, TLN2, HPCAL1, SLC25A42, ARAP3, NDRG2, FAS, FNBP1L, GHRHR, DCAF16, TKTL1, ADA
Column: mmc1.pdf-41-GAS8-AS1

Genes (43): BOLA1, H1-4, FPR3, GMPR2, GPLD1, MLNR, ERG, TRIM15, CHMP1B, WRAP53, ZZEF1, ATP6V1G2, NXPH3, RPL10A, BBOX1, RRP12, WWC1, IPO9, MAG, PRLH, ATP7A, FMO3, GSDMB, CDC14B, CLCN2, UBE2W, ZNF550, SPIN2A, GLS2, DSC3, MAPK8IP1, GPR162, APOOL, KCNJ2, CDK10, SHANK2, NAV2, NCAM1, TFR2, SGK1, WWTR1, INPP5J, PDSS2
Column: mmc1.pdf-42-BCL2

Genes (42): RAI14, KIF22, SH3GL2, ZSCAN31, TOP1, HAO1, TIMP3, RAB3A, MTCL2, ANXA11, ECEL1, EGR4, TGFA, RPL15, SFRP4, POU2AF1, SMIM8, TMC5, RPS6, MECOM, JUNB, B4GALT1, JAG1, TRIM15, ACAD8, RHBDF1, SEH1L, OTUB2, UTF1, IL1A, KIR3DL3, AGTR2, RECQL5, SLCO4C1, PAX8, SCGB2A1, CARD14, GHRH, ZNF395, YAP1, ABCC8, FZD1
Column: mmc1.pdf-43-KLHL22

Genes (45): UBE2B, B4GALT6, C2orf72, PTPRB, PAGR1, WWC3, PVR, SOCS6, PPP2R5C, GNB3, RNF17, SLN, ADRA1D, ECI1, DCTN5, WDR18, CPSF1, MAPK4, C11orf71, EIF5B, ADAMTS3, EDN1, STAB1, COQ7, DLX2, BHLHE41, EDA, WNT2, SCAF11, FAS, PLA2G5, PARD3, MEOX2, TTC12, C1QTNF3, SERPINA3, UBE2O, CALCA, MVD, MAGI1, NUP188, DIRAS2, AVPR2, LDB2, PLEKHA6
Column: mmc1.pdf-44-COQ7

Genes (42): SOAT1, BTG2, CACYBP, NHERF2, FADS2, CNR1, SYNGR1, MACF1, PCDH1, ASPHD1, VDR, TNPO1, PRLR, PNISR, IL3RA, MFAP3L, ART3, ST3GAL5, KAZN, ADCY2, KLHL24, TMEM8B, VAX2, PPARA, SEL1L, CLCN3, CCSER2, MSX2, HIC2, ODC1, KMT2A, ADGRE2, MXRA5, MATK, ABHD2, RERE, DHX57, IFRD1, HOXC8, ACKR1, PPFIA3, ZNF157
Column: mmc1.pdf-45-EDRF1

Genes (42): CIRSR, MICA, CAPN9, TMA7, PPP1R14D, ZNF460, MPPED1, SLC34A2, SRP72, SEMA3D, KMO, CARD10, KCNA1, MSMO1, CYP3A43, CRISP2, PPP1R3C, FLT4, PLPP3, ATP10A, TCF3, ALDH9A1, RPL29, MRPS18C, ANOS1, ZFP64, CDK12, CYP2E1, MUC7, COL17A1, MED8, ANXA11, TMEM223, SYNGR1, NR1H4, EIF4B, STK4, DCXR, CDH17, TNPO1, SPRR1B, S1PR1
Column: mmc1.pdf-46-Unnamed_0

Genes (42): CRYGB, BFSP2, DELE1, ADCY1, HPN, ANKRD26, COX11, FGF12, GAD1, NOP16, EIF3K, ZNF669, FGF5, CCNK, NRXN2, SEZ6L2, NCOA2, CLDN5, KPTN, TUBA8, RBM12, ABHD3, RRBP1, ST14, SLITRK5, IFRD1, NTRK3, NCS1, GSTA3, TRAPPC2L, ZMAT3, SUPT3H, RSL24D1, AGFG1, P3H4, CLSPN, TGFB1I1, PRMT8, RBKS, AKR1C3, SLC49A3, FOXB1
Column: mmc1.pdf-47-Unnamed_0

Genes (42): MYCL, KLHL9, APOD, NT5E, OLFML1, SLC52A1, CSNK2A2, GFPT2, IFNA14, TGFBR1, TTC17, PIAS4, ZNF440, PHLDA2, HNRNPH1, RPL3, CITED2, SOX11, TNPO1, KLHL7, CACNA1G, EIF2AK1, NPEPPS, OR10H1, HR, F2RL1, DIO2, MMP20, DSCC1, POU6F1, MEF2C, GPRASP3, RPL29, LILRA2, ING3, CYP1A2, RPL24, CDV3, CROCC, KLK6, PPIP5K2, RBM25
Column: mmc1.pdf-48-SPTBN1

Genes (34): SSTR4, CYP11A1, CTF1, ESRRB, ECPAS, GSN, C7, ATP8B1, TNFRSF10C, SLC1A5, ZFHX2, TXNRD1, RPL15, H3C1, CAMK1, ATP2B3, NXPE4, NCAM1, BRINP2, EIF4G3, PRPF31, MGP, PACSIN2, ARG2, EIF1AX, DNM1, MSLN, CYLC1, ADAM19, REST, PAX8, AVIL, CHD9, DBT
Column: mmc1.pdf-49-REPS1

Genes (44): KLF9, C11orf21, FAM174B, CACNA1I, INVS, PEX5L, BLZF1, SIGLEC7, WT1, PDE2A, NOL4, SPP2, GJA4, PPEF2, DDX23, KIR2DS2, TMEM97, PROC, POLD4, TSSK2, OPN3, TBX19, PTCRA, MNMIP1, KYNU, SPATA2, NOX1, GRID2, COQ3, MR1, SRPK2, TFAP2B, ZNF334, DNAJB9, PPP3CC, ST14, COL6A1, TMEM51, NDUFAF5, YY1, OLFML2B, PDZK1IP1, FOXE3, ASTE1
Column: mmc1.pdf-50-IL5RA

Genes (37): FOXA2, IGSF3, MYOF, RPP25, RGS5, SLC12A1, DHRS12, USP33, SLC25A4, HTATSF1, SCN3B, MYL9, ORC5, SRPRA, CA14, GPRC5A, TFAP2A, PPP1R10, CYP1A1, FGFR1, DMAC2, ADAM22, CMC4, MANSC1, SPART, NIPA2, TENM1, GNA12, ASXL3, CCNT2, TLX2, SNAP25, YBX3, H3-4, RNF186, ALK, NOL12
Column: mmc1.pdf-51-TADA2A

Genes (44): SLC35F5, FOS, ATP5MJ, CEPT1, TRMU, ITGB3, TACR1, QKI, BCAT1, PRKG2, ADGRG1, FAF2, FBXO38, TAPBP, RBM25, VPS50, EXOSC5, RGL1, FDX1, SDK2, DLG2, ITGA2B, FNDC8, CELA3B, TONSL, KDM5A, PGD, PAMR1, MRPS12, SNCA, NKX3-2, TNFSF11, ITGA7, MAP6D1, TIMM44, RARRES2, BMP1, GAPDHS, NSUN6, IL33R, SCAMP1, ADGRL3, TRPC1, CAMKK2
Column: mmc1.pdf-52-MYT1L

Genes (45): HTR2C, ADAMTSL4, TSPY1, ADGRV1, FGF8, EPO, NECTIN3, MUC2, ADORA3, CLCC1, PRX, RAB25, TGM2, RYR2, VIPR2, NF2, PTPRC, ADAM20, DACH1, MERTK, UPP1, NELL1, ZNF235, SLC9A3, PDX1, MAGEA8, PDXK, APOBEC3F, MARK1, TNFAIP2, PINK1, AFF2, HOXC13, BCAN, ENOSF1, GUCA1B, RPS19, AMELY, ZCCHC14, MED28, HRC, CTAGE1, CLEC10A, CSPP1, SLC10A1
Column: mmc1.pdf-53-MFAP4

Genes (34): ITGA2B, CHP2, FDFT1, SETD4, CRYBA1, COL1A2, MYOG, TNPO1, ABAT, ALDH6A1, SLC25A40, IL3, RPS9, ATP5ME, MTRF1L, BMP2, HAUS5, GTF2F2, HHIPL2, PRDX6, PEX10, USP22, DHCR7, CEACAM1, RPS11, CYLC2, RFPL1, RBM38, SARDH, IKZF1, CCNA1, BAAT, CNGA3, TGM2
Column: mmc1.pdf-54-NBPF26_NBPF1_0_NBPF9_NBP_F14

Genes (45): TRIL, DLC1, GOLGA4, ARHGEF12, DLAT, PTGER3, MMP26, SLC6A8, PIK3R1, ZNF593, FOXG1, LBR, ACTL7A, ACOT13, FOSL2, DCHS2, CCR1, GATA1, CALD1, FZD7, PAX8, CUL3, KRT76, LZTS1, DTNB, TMEM8B, DNTT, CACNA1G, IVL, OLA1, GRIN2C, MR1, SLC1A4, CDK2, SLC16A1, H2BC9, TRIM46, SHANK2, FGD2, BNIP3, TPCN1, UBN1, BIN2, TAC1, IL18R1
Column: mmc1.pdf-55-DYRK2

Genes (38): CIZ1, XYLB, ETS1, SUPT7L, BCAS4, NRIP1, STEAP1B, EIF3E, SENP5, PPP3CB, MS4A12, SERPINB9, RXRG, APLNR, LRP6, MLLT10, SBNO1, NPPA, ERAP1, DDX24, MYCT1, SLC35F6, SMN1, B3GALNT1, ADGRD2, KCNK1, DYRK2, HOXA2, RFPL2, LDLR, CSGALNACT2, GNAO1, USP22, KLF9, PDGFRL, BMP2K, FH, CAMK2B
Column: mmc1.pdf-56-RABGGTB

Genes (42): ATF4, AVP, NRP1, RIT2, SOS2, SLC38A4, COPE, TAS2R8, TFAM, HAMP, DCAF13, P2RX1, TMLHE, SETD4, LILRA3, MYOM1, MYH10, PLEKHH3, PPP1R1A, CACFD1, FZR1, PHC2, SLC15A2, PLA2G3, IZUMO4, RAB11FIP4, RPS8, IL5, NEK4, PVR, OSBPL8, LRRN3, ATP5MJ, SKAP2, MMP19, CADM4, ZPR1, PTGES, DLG1, IRAK3, PTGDS, BHLHE40
Column: mmc1.pdf-57-PTP4A1

Genes (44): SESN1, NAP1L1, SCAF11, SACS, OR1A1, CYP17A1, GPR157, PLA2G2E, LYRM2, FER, ZNF143, PRRC2C, PTCH1, OR7E24, DOCK6, PPP2R2B, PRDM16, SLC67A1, SKI, PSORS1C2, SAMD4A, LRRC19, SVIL, FAT1, CPA3, EPHB2, NOTCH1, HSF2, MYL1, GUCY1B1, LSM4, IFNAR2, JUP, ELK4, EYA1, SPN, IFIH1, IKZF5, ZGPAT, HHEX, ACSL6, INO80D, ZNF33B, H4C1
Column: mmc1.pdf-58-POU4F2

Genes (46): CRYBB1, ABCC8, RPL24, EPB41L4B, COL18A1, IL5RA, CENPI, TYR, ASTN2, BEND5, MGAM2, SH3GL3, AHCTF1, SLC4A4, CTBP2, EWSR1, ANKLE2, HACD1, ATXN3, RUVBL1, SLC23A2, MUC4, RAP2B, GGCT, NPTX2, C1orf115, LRCH1, GPSM2, TFIP11, LAGE3, COL6A1, LOXL2, ATP6V0A4, LIF, POGLUT2, ADRA1A, ITGB1, CDH12, FCGR2B, F10, IL1RAPL2, ZNF467, MEOX2, LTC4S, SYT5, PDS5A
Column: mmc1.pdf-59-LOC102724093_GOLGA6L4_G_OLGA6L9_GOL_GA6L5P

Genes (48): RAP2C, SMARCA2, RGS10, NAA11, ERG, COL10A1, CHST11, ASIC4, CALCB, C2CD3, ALDH8A1, GADD45GIP1, TBX2, CNOT4, F2RL3, STX7, SLC5A1, ZFP37, TRPM3, SELENOP, INPP5F, SLC38A6, SDHB, EIF2AK3, OR2H2, GPR12, PDXK, MTAP, BCL2A1, DDX17, SLC1A1, CAV2, NPAS2, MINDY2, NR4A3, DIO1, ULK2, CITED2, IL12B, GAB1, BAALC, RPL34, RUNX2, KCND3, YME1L1, TIMM13, M6PR, FRAT1
Column: mmc1.pdf-60-MLLT11

Genes (40): MAP4, NR0B2, CDK13, JAKMIP2, HPD, SLC4A10, CEBPG, BMP7, WNT16, DNAJC22, CD86, MBIP, PTER, CCDC40, SLCO1A2, SLC2A5, PPP1R12B, BCL2, EDNRA, DST, BNC2, PATZ1, TNNT2, CCL13, TZMP1, KIF1A, ADD3, TRPC3, ITCH, POLR1D, SFTPC, TPRA1, ADM, GATA6, CYP3A4, MTMR2, STK10, TALDO1, ANKH, HPS1
Column: mmc1.pdf-61-Unnamed_0

Genes (38): ALK, EVI2B, ITPK1, DMXL1, CEACAM1, OSER1, PI3, THG1L, ZNF132, SLC3A1, FBXL18, IFNW1, EIF4G2, ITFG2, ITCH, TMEM70, RWDD3, MAP4K4, CREBZF, HIF3A, B3GALNT1, F2RL1, NAP1L2, FAS, DECR2, NEK1, RYBP, AFG2B, IL1R1, ETNK1, MR1, STEAP4, RSRP1, KCNV2, EHD1, CNKSR2, CINP, RANBP1
Column: mmc1.pdf-62-PIAS1

Genes (35): LGALS4, CTRC, IPO5, H3C3, SLC26A1, NSDHL, EN2, GRK6, GDAP1L1, SOX2, MATN1, TDP2, YEATS4, TGIF2, WIZ, ZC2HC1A, NFKB2, PCGF2, SLC16A1, PTBP3, TRMT1, EIF5B, ITGB1, LAMB3, TEX14, CDK14, NPAS2, KCNC4, SERBP1, AGGF1, GPR143, GIT2, SLC1A4, LIM2, AMOTL2
Column: mmc1.pdf-63-NEBL

Genes (43): IRAK1, KRT16, LRRN3, SELE, ZNF239, LRRC75B, BNIP3L, SDHAF1, LRFN3, FGA, GML, RNF2, CTTN, MLX, S100A5, TIMM10B, SOAT2, FGF12, NADSYN1, EIF4G3, CEP68, NUBP2, BAMBI, TCL1A, CSH1, PSMA7, PMAIP1, TMEM40, GALNT14, AGMAT, RAP2B, MAGEH1, CLBA1, PIWIL1, PLN, WBP4, OAZ3, RRS1, MYO7B, MDFIC, SFTPC, WDR74, MTTP
Column: mmc1.pdf-64-ADH6

Genes (42): RPL35, ATP5MC2, ABITRAM, PNMT, CFHR5, PPP1R12B, HOOK2, SPCS3, RAPGEF5, VDAC1, MAOB, ZNF277, LDB1, MACIR, PACS1, ST3GAL6, MSI1, SLC7A1, CHKA, PDCD2, PAK1IP1, KHDC1L, MID2, ATRX, CHRNA1, GK3, KCNH6, HP1BP3, CCZ1B, TRPC4, PPP2R2B, DNAJB5, PTGS1, TECR, TRPC1, CFAP70, TCF3, ORC6, FGA, AGTR2, POLR2A, GPM6A
Column: mmc1.pdf-65-SCAMP1

Genes (41): CRHR2, IL1RN, ENTPD3, DST, DCAF17, RALYL, LBP, SLC17A9, RAB3D, BICC1, ARNT2, MPO, ZBTB7A, NTSR1, RREB1, MAP4K5, TRO, SIPA1L1, TTPA, DNAI2, PHLDA1, SEC62, NUP160, IMPDH2, DHX16, PLOD2, CACNA2D2, ALDOB, DCAF15, RALGDS, DR1, ZBTB25, ACSL6, TMOD1, BCAM, PF4, USP48, CYP2U1, SNTG1, SPINT3, TFG
Column: mmc1.pdf-66-MIR15A_DLEU2_L_DLEU2

Genes (30): POLR2D, MEST, NUP210, RPL10L, KRT24, KRT15, NOTCH3, PTCRA, SPATA2, H2AJ, CABP2, ZMYND8, SALL1, LANCL2, RPS19, AGMAT, ASIC2, MLANA, SLC2A3, ADRM1, PSMA7, LDHAL6B, SMYD2, CDKN2AIP, MYH11, RPL14, RMND5A, SHANK1, MANEA, TRIM5
Column: mmc1.pdf-67-NAT8B_NAT8

Genes (47): RPL12, HNRNPA1, EIF1AY, MYO1A, CYBB, LAS1L, LILRA1, COG5, TIGAR, MMP17, IL6ST, PAIP2B, MRS2, SLC7A1, SLC20A1, HS2ST1, NPM1, HFE, VNN2, RRP15, NCLN, APLP2, NPTXR, ITGB3, CLTB, MTIF2, HIBCH, SLC35A3, TGM4, SLC3A2, EXOG, PI4K2A, METAP2, ANGEL2, H2BC21, MC2R, USO1, ZNF22, WASHC4, SIRT4, SMAD1, F2RL2, OPRK1, MLX, LAPTM4B, TGFA, INSL4
Column: mmc1.pdf-68-SNHG3_SNORA_73A

Genes (46): ITGB3, ULBP2, INSL3, SLC5A3, APLP2, DYNC2I1, LRRTM4, MED20, SLC7A11, SLC25A37, RPL38, CIRBP, EIF4E2, CMC4, GBA3, MAP2K5, COX7A2, CDC25A, FAABTP, LIN37, CCT6A, HDAC11, ATP9A, PGAP2, MFAP3L, CDH7, TTC39A, INSIG1, DAO, SDC4, DAPK1, NEFL, RASA2, SLC26A2, GSTP1, EBP, GRIA2, PPIG, MED14, ABAT, ATXN3L, FRAT2, GABRR1, EZR, TPSAB1, GJB3
Column: mmc1.pdf-69-PRR34

Genes (37): SART3, PSMB2, ESD, MAGEB4, POU6F1, C1orf56, FGF5, ARHGAP33, PRKAB2, ZNF174, NFATC1, EPHB2, SH3BP2, SCTR, FPR1, ATP8A1, CFTR, DHRS11, SHB, NCOR2, KLHL36, MAX, IKBKB, RXRA, MAOA, FBXL18, AP3B2, LAMA4, OBP2A, TRDN, CD9, SLF2, OPA1, AGFG1, BMP8A, MTRF1, SSR3
Column: mmc1.pdf-70-ZFP69B

Genes (32): TRPM3, BICD2, CACNB4, XBP1, EMX1, EPS8L3, MIP, ZNF195, TRIM31, THUMPD1, SLC18A3, AAGAB, TBX2, AKAP6, RPL31, ZNF667, PCDH7, LTB4R2, SORCS3, IFT25, IQCK, TNFRSF9, CLCN6, ACE2, EXT1, SMC3, MXD1, ACAT2, TNP2, DUOX1, PTPRB, CCNB1IP1
Column: mmc1.pdf-71-KLK13

Genes (33): GREB1, CLDN15, KCNJ13, USP7, PAPSS2, HK2, HNRNPU, SMURF1, MSX1, SYNJ2, IL9R, FUT6, SLC7A8, ARHGAP6, ZNF701, ANKRA2, LAMP1, CEBPD, MGAT4C, CCL11, GRPEL1, UBXN8, NID1, GEMIN7, RAD23B, TNFRSF10B, RNF113A, GPHN, YLPM1, NUP88, PWWP2A, KDM3A, H1-5
Column: mmc1.pdf-72-HIST2H4B_HIST_4H4_HIST2H4A_HIST1H4L_HIS_T1H4E_HIST1H_4B_HIST1H4H_HIST1H4C_HIS_T1H4J_HIST1H4_K_HIST1H4F_HIST1H4D_HIST_1H4A_HIST1H4I

Genes (43): GRB14, NOAZFP, FEM1B, YME1L1, ETV5, TNPO3, MYO3A, TNFSF8, FASTKD4, HTR4, RAD23A, SAXO6, CASP10, PTN, CYP3A43, EMX2, NSL1, BTG2, F11, SLC17A7, MBD2, PIGP, P3H3, RIMS2, SPRR1A, FCER2, TJP2, RBP4, PTCH1, PPP1R37, CCND1, OVGP1, SLC45A2, ZNF614, WASHC4, RASGRF1, SNRPE, HEMK1, ZNF41, BMP8B, GDPD5, ARB2A, EIF4B
Column: mmc1.pdf-73-DTX3

Genes (35): GLRB, ZNF154, SERPIND1, GRK3, MCFD2, RASSF8, EXOSC4, RRP15, UCKL1, HSF1, AGFG2, MT1E, RRP8, THAP3, RAB17, ZBTB7A, ACAA2, ALCAM, ORC1, CDH6, SLC25A4, EIF3H, RCBTB2, SPAG4, OSGIN2, PDE3B, ZFYVE9, GALNT12, GJA4, EGFR, SLC22A6, SLC16A4, RPS17, OGG1, DKK3
Column: mmc1.pdf-74-PTGS1

Genes (41): ELAVL4, HAND1, AGER, SGF29, NLRP2, SREBF2, CYBB, FDFT1, TRIM15, METTL8, CCR5, EDA, CSGALNACT2, TMEM11, GPD2, ZNF460, CEP192, EPRS1, SCN8A, ADGRF1, MZT2B, PDK1, NIT1, IER3IP1, MED31, NCR2, KRT38, H1-0, MYO15B, OTUD4, BYSL, RRBP1, SMG6, ELAC1, ATP5MC2, ZNF408, MRPL57, ADAM22, GTF2F1, MPPE1, LAMP1
Column: mmc1.pdf-75-NUP62CL

Genes (43): CSF2RA, THRA, APOC3, SPAG9, LAT2, LGALS8, UBE3A, GPLD1, EIF3K, RORB, PPFIA2, SGTA, CLDN3, UBIAD1, ARPIN, DHX29, SPHK1, FGFR2, SLC2A3, CLIP4, ABCA5, KDM4D, HTR1F, PLLP, EVI5, USP2, ADCY10, PLCG2, BMP10, PRLR, NFYB, MYT1, SLC1A2, RPS21, CDYL, EMC8, RNF114, LHX5, KLHL25, H2AC17, MYH15, E2F2, IGH
Column: mmc1.pdf-76-GATAD1

Genes (44): GSN, SLC24A1, CTSE, DICER1, ADGRF5, VPS41, DNAH17, RPS7, CNOT9, ACVR1B, TAGLN3, NUP98, TTC39A, PCYOX1L, C19orf73, IFNA1, SFTPB, ARL1, KAT6B, ANKRD12, SPTBN1, ANTXR1, TTC22, MLLT1, SLC17A6, DNAJB9, MTMR10, ST8SIA5, GUCA1A, RNF24, KCNJ15, SHISA6, TESMIN, IVD, PTPRK, TNS1, DLG3, SHQ1, LDLR, EXTL1, HBE1, DBF4, GEMIN2, IL1RAPL1
Column: mmc1.pdf-77-PMP22

Genes (37): CXCL3, MPP3, HNRNPA1, MOS, SLC25A6, SERPINB5, MPDZ, LRPPRC, OR2H1, POLR3G, DPP6, SLC35A3, NSMAF, MMP19, DNAJB4, ARFGEF2, MSH4, RPL35A, MRPS27, SLC16A5, ANGPT2, HOMER3, SIRPB1, ZNF440, CYP26B1, FCMR, PIK3CG, ETV1, ATP2B2, ATP1B4, KCNV1, TP53TG5, PLXNA2, LIMCH1, NUSAP1, TACC2, SYT1
Column: mmc1.pdf-78-PRRC2C

Paper: PMC11732233 (part 1 of 6)
